Paper: PMC2891017
Source: Rummagene, which extracts columns of genes from supplementary tables. Genes are given as human symbols even where the study used another organism, and not in the table's order.

Column: v1.xml-Table_4-TF
Genes (5): ELF5, GABPA, IRF1, IRF2, STAT1
